Source: Rummagene, which extracts columns of genes from supplementary tables. Genes are given as human symbols even where the study used another organism, and not in the table's order.

Genes (1357): RPN2, FUBP1, SNX1, TMEM59, SLC30A7, PDCD5, SRP72, CTSD, DIAPH1, GGH, PCM1, XRCC5, UBA1, ACTG1, RHOG, HNRNPA3, PCNA, CSRP2, LARS1, OTUB1, PRPF31, CNOT1, MDH2, DEK, DNAJC3, EOGT, TUBA1B, TM9SF2, ANTXR1, HSP90AA1, ARHGAP1, NIPBL, TNPO3, MCM2, NUFIP2, UBE2S, STAM, USP10, FLNB, RANBP1, RCN2, DLGAP5, CCDC124, THUMPD3, ZDHHC19, MRPL22, RFC2, NCOA4, POGLUT1, CTNNA2, EMC7, ATP5MF-PTCD1, PPA2, RPSA, CEP112, DNM2, BOLA3, SF3B4, GYS1, COQ6, CROCC, CNPY3, FAT1, MYH10, PDE3A, ENPP1, PCBP1, HELLS, ANXA2, TXNDC15, PTDSS1, HSPA1A, MT-CO2, PSMG1, SWAP70, ARF4, ARPC4-TTLL3, MLH1, PCMT1, CCT4, EEA1, CNOT12, NUP50, PRKCI, CDC123, SEC31A, UBB, EIF3M, TUBB4A, CTSC, CRELD2, RFC1, POP1, GCSH, ALPI, TM9SF4, ATG4C, CCAR2, BIRC6, POLRMT, LAMTOR2, MTPAP, HCCS, GPAA1, RAB21, SND1, RHEB, ALPP, ARHGDIA, P4HB, GRB2, CALCOCO1, COL12A1, ERLIN2, TMX1, SLC39A7, MRPL21, L2HGDH, WDR3, ROCK2, SLK, LPL, PEG10, FLOT1, PLCB4, FADS3, EPPK1, PIGT, NPR3, MESD, SCARB1, DNAJC7, PRPF38B, INCENP, PAIP1, PDS5A, ALDH3A2, PES1, PTPN12, RTCB, BZW1, ARFGAP1, DHX15, XAB2, HSPB8, OS9, HSPA9, RPP38, CIRSR, ASPH, RPS26, P3H1, TMEM160, PDCD11, ZNF106, CDC34, MAP2K1, ACOT1, LBR, SF3A2, EBNA1BP2, RAVER1, DYNLL1, GEMIN2, RPL37, TOP3B, ADI1, FADS1, TRAF3, PRKACA, C3, PGM2, KIF23, MORF4L2, GCAT, AKAP13, TUBB, TFRC, SACM1L, GSK3B, CSTA, SARNP, C1orf35, UPF3B, SEPTIN7, NOC4L, DCAF13, RTN3, ATP6V1A, RPS19, ATG5, LMAN2L, HSPA4, APEH, SOAT1, GNB4, MIA3, AFG3L2, HYOU1, PPP2R1A, MOB1A, EIF4A3, GSTM3, PRSS21, EHMT1, GNAS, USP24, CPD, BECN1, ARHGEF1, MANF, TUBB2A, HARS1, CNN2, BRAT1, DNAJC10, EIF2AK2, IARS1, SLC25A10, SEC24B, AP2A1, POGLUT3, TRIP13, NCEH1, TOM1, CDC37, RAB13, CLUH, PDCD6, EFEMP1, EXT2, AKR7A2, ACP2, PLOD1, SF3B1, GALNT7, SETX, BCAS2, PPP2R5D, RELB, TOMM40, MPST, CHMP1A, LOXL2, MAP1LC3A, HAGH, TOLLIP, GNAI2, RPL7A, GLB1, COLGALT1, SLC38A2, PPP1CC, ESYT1, RPS27, KPNA2, DNAJA2, TBC1D13, CACYBP, ATF6, UBE2N, PCID2, HYPK, STOM, CLTC, TARDBP, CCN1, MAPRE1, HMGB1, LIN7C, VIM, PSMD2, RPS5, UBA52, MFN2, MELK, KLHDC10, ACAT1, TXNDC5, DYNC1I1, MAP7D3, SDF2L1, CKAP4, DDOST, PSMD6, GSR, SERPINB1, SNRNP70, EXOSC2, ERGIC2, EXOSC3, WDR75, SRI, NEDD8, LAMTOR3, HNRNPH2, ATP5PD, PNP, MAN2A1, RAB7A, COPG1, WDR12, ATG4B, CALU, DCXR, CTSB, RPL19, LANCL2, CLPX, RPL12, RPS16, ISG15, KPNA6, CASP9, CD109, TECPR1, PRCP, FBXO22, SEC24C, SLC25A3, ACSL3, SRM, CYFIP1, HGS, SCARA3, PPIA, ACTN4, CSNK1D, PXDN, TAX1BP1, ILF2, ACTB, PCLAF, KIDINS220, OLFM1, PM20D2, IVNS1ABP, GSK3A, SRP9, RAB5B, LYPLAL1, SPR, RTF2, RRBP1, RDX, GSTP1, CARS1, KIF22, EEF1E1, DNPEP, AHNAK, GATM, MAN2B1, SRSF11, GAA, PABPC4, CRTAP, DNAJA1, NENF, EIF5A, COA6, CTSA, KRT2, GOT2, LAMP2, TFG, RAN, SMARCAD1, EIF5B, MRPL34, RIMOC1, RCN1, APRT, TMEM192, PAFAH1B1, AKAP17A, TPT1, RABGGTB, PFN1, OXSR1, YES1, BLVRA, RPS25, BSCL2, POFUT1, P3H3, FTH1, PIP5K1A, TUBB8, LDLR, SEC63, STAT3, CKM, CCT8, PSMD13, SNAP23, TDRD3, BOD1L1, MYCBP2, IFT88, AHCY, SCARB2, NOMO2, SIGMAR1, STK25, HMGA1, DDX50, AFG2B, GAPDH, ERAP1, H1-2, PRKAR2A, PPP3CA, PVR, DIAPH3, TUBB4B, NIF3L1, ATP6V1B2, ACACA, NSD3, LRPAP1, PARN, ADPGK, ATP5F1C, RPS28, AP3M1, DDX39A, PDXK, TRIM32, ULK1, CMPK1, ARHGEF40, TECR, MFF, CSTB, OSBPL8, LRPPRC, TUSC3, EMC10, RECQL, NCLN, PRKCSH, YWHAE, NBR1, LMAN2, PI4K2A, ATP2A2, LRWD1, UBE2L6, QTRT2, JAK1, RAB11FIP1, GLMN, MBD3, SCAMP3, UBQLN2, GPATCH4, P3H4, AKAP1, LDHA, EIF4B, AURKB, TPP2, GOPC, CLPTM1L, RPL23, ABHD17B, MRPS23, PPT2, TMTC3, STARD7, PAPSS1, LGALS3BP, RAB5C, PSMC3, TTC17, VPS33A, GLA, MTCH2, TP53BP1, PABPC1, SURF6, IGF2R, STT3A, SRPRB, TMEM109, MRPL15, BASP1, HSPA13, PISD, TRIO, BCCIP, RBMX, PTGES3L-AARSD1, MMS19, HSPA5, PPP1CA, KIF11, RAB9A, NME1-NME2, FOXRED2, PKM, CCT7, OSGEP, DHX30, LANCL1, CYC1, EEF2, HSPA8, DDX17, H2AC14, RACGAP1, LAMC1, ENG, POLR2B, SEL1L, CAT, SERPINH1, PREP, TUBB1, DSP, ROBO1, PAICS, RAB8A, TMX3, SERPINB6, HSPB1, TRMT1L, TUBG1, UBE3C, HADHB, SMARCC2, ADAM10, NUP210, TMEM43, TOMM20, ERLIN1, TBC1D15, IAH1, CAV1, UBC, MTHFD1L, NGDN, NUCB1, NUMA1, CTSZ, RPL10, MAP1LC3B, S100A11, MAP1LC3C, TOP1, LAMB1, SPCS2, MGST1, NDUFS7, VANGL1, SSBP1, SEC62, ATPAF1, PPP1CB, BABAM2, S100A10, MAP7, ATP6AP2, TRMT10C, PSME1, TMED9, TBL3, RP9, RPL37A, FGF2, RPLP2, ATP6V1E1, TNFAIP3, DDX55, CKB, SEPTIN9, BUD23, DNAAF5, LRRC59, MKI67, DNMT1, UBR5, NDC1, SMAD2, NDUFA6, PSME2, NFE2L1, CARS2, P4HA2, H1-4, ITGA3, NUP160, TSG101, TAP1, SDC2, SMARCB1, KANK2, NCSTN, HSP90B1, H2BC15, GTPBP4, AGPS, MLST8, S100A2, EIF4A1, RACK1, GUSB, UGGT2, PHF6, TOR1AIP1, TRIM65, ERP29, DARS2, PPFIA1, UGGT1, SEC23B, SLC2A3, CORO1B, GNS, TUBA4A, CAD, COPA, DBNL, ATG9A, CENPB, MAZ, GPR180, MYL6, RAD1, LAMTOR1, MARS1, POLA2, KRT18, PPFIBP1, ACAD9, U2SURP, ATP6V0D1, NAA30, GPC1, AGR2, RPS2, CAVIN1, PCYT1A, PON2, CNPY2, CYP51A1, TNIK, AP3D1, GOSR2, MRPL30, RPL26L1, PCNT, CCT3, EGFL7, BRIX1, GPRC5A, XPO1, RBBP6, HACL1, TMEM106B, NOA1, KPNA3, LGR4, MYO1C, TYSND1, RPRD1B, ATP1A1, TSFM, UBE2M, TAPBP, GNAI3, TSPO, EDEM3, NDUFA10, NRDC, RPL4, SMC3, NDUFS8, PRPF8, PDCD6IP, PSMC2, YTHDF2, SUMO1, STT3B, CISD2, SSR4, TRIP12, CCDC86, ATP6V1H, CBX3, RPL23A, MYO1B, LGALS1, NPC2, HTT, RRM1, MRPL38, HBS1L, ATG4A, SHOC2, CPSF3, FAM120A, NDUFV1, DHX37, ADAM15, FYN, TMEM33, UBR4, ITGAV, TUBA3D, COPS4, GMPS, CUL2, CEP170, EIF4A2, CALCOCO2, ENDOD1, UBE2D2, CCPG1, TPM1, MARS2, RPL14, YWHAG, HSF1, UFL1, UQCR10, RPS12, STUB1, APP, PLEKHA2, AFAP1, MRPL40, GALNS, TRA2B, WDR81, ADAM9, HDAC1, YWHAZ, RNF114, GMFB, FLNA, ELAVL1, TSR1, FASTKD2, YWHAB, NADK2, PFKM, CCDC134, CDC42BPB, CLTA, THEM6, PLXNB2, NIPSNAP3A, XXYLT1, CMSS1, LNPEP, UQCRC1, PEDS1-UBE2V1, FKBP4, CEP72, KEAP1, LARP4, RTRAF, CTSL, PARP1, GNL3, SPECC1, RPS23, NUP214, CDK7, ATP5PO, HEXB, NCOR1, YBX1, ZMPSTE24, BTF3, LIMA1, POLD2, RPS3, LARP1, SUMF2, NUCLEOLIN, RETSAT, APOB, GFPT1, GNA13, NLE1, DUSP3, JUP, SPART, AIP, RELA, RAP1A, RTN4, H2AC21, XPOT, ALDH7A1, DYNC1I2, HSP90AB1, DIDO1, ATP6AP1, PRRC2C, ERCC2, MMAB, SEMA3C, RPN1, ALKBH5, MAGT1, TAGLN2, TOR1AIP2, MRPL12, HEXA, GAK, HNRNPA0, PHF5A, FASN, CFL1, TUBA1C, RPA1, STAT1, DYNC1H1, LYRM7, MAPKAP1, NSUN5, POFUT2, PLBD2, SORBS3, BMS1, PSIP1, MET, CDKN2A, CNTNAP1, TPP1, HGH1, CYB5B, RNF149, ALG1, PPP6R3, B2M, RBM34, HLA-A, CCAR1, GLRX, ADRM1, NOP53, SUGT1, PHGDH, COX6B1, PIGG, SEC24D, ERO1A, C11orf98, DRG2, QARS1, UNC45A, POLR2C, MDC1, MPZL1, EIF3A, MLEC, VCP, HNRNPU, H1-5, SRPK1, MTCL1, HCFC1, RPL6, NOTCH2, ALDH18A1, HACL2, PFKP, SYNE2, MRPL49, PARK7, RIOK2, XPO5, YARS1, EIF5, PNPO, TJP1, VTA1, SEPTIN11, TNPO1, GDA, HLA-C, DYNC1LI2, MORF4L1, SRPK2, DDX3X, EEF1B2, SDCBP, NAA40, SMCHD1, NEDD4L, VDAC3, TMED7, PSMC5, SCRN1, MYOF, SSR1, METTL13, ARIH1, HMGB2, CDK2, PSMA1, RCN3, RPL3, ELAC2, NDUFB6, TBC1D4, ASS1, SPCS1, VAPA, EIF2S3, MRPS21, HERC4, PRPSAP2, SPNS1, AIFM1, XRCC6, MTMR4, BPTF, CLPTM1, RPS27A, MAT2A, TPX2, ALDH9A1, PPP1R12A, VRK2, CNOT3, TOR1B, DHX9, TNIP1, BAG1, MISP, GBE1, ERGIC1, ITCH, KAT5, GLT8D1, CSNK2A2, DPYSL2, PRPF19, PSMC6, TTC13, PDIA3, CBS, RPS7, SURF4, EEF1D, KPNB1, PCYOX1, PSMC4, RPS17, NHERF2, STIP1, PIGS, PDIA4, RBM17, EBP, CSDE1, ATP11A, PRKDC, GABARAP, PRKN, ATRN, H2AZ2, ARL8A, PAWR, ERP44, NEMF, EARS2, CCDC47, NEDD1, ANKZF1, PIGK, KLHL8, PTRH1, GGCT, IMPDH2, GPX8, ZNF787, PALLD, GCLM, MYH9, ST6GALNAC4, FTL, ARL13B, AP2B1, ARPC1A, U2AF1, IFI30, TTN, NPM1, EIF3L, HNRNPUL1, UQCRC2, FKBP10, PPT1, RPL17, HNRNPA1, TXNDC12, WDR6, ABCB7, CSNK2B, RPL27, DDX5, MYL1, GABARAPL1, RPA2, UBE2B, NAA10, SRRM2, POGLUT2, CACNA2D1, SMYD5, ECEL1, AARS1, CNP, NAA35, MRPS26, TRIM44, EMC1, NPEPL1, APC, PLOD3, RING1, MARCKS, RAI14, CERCAM, PLS3, BAG3, ZYX, CLNS1A, ARF1, PELP1, TMED10, COL5A1, TGFB1, GOLIM4, RAB18, CNOT6, CDK1, ANXA7, MYL9, GABARAPL2, IKBKB, NSDHL, KIF21A, SLC1A5, DSG2, ATP5F1A, PDIA5, DRG1, HSD17B12, PDCD2L, NT5C2, CTNNB1, ACTR2, TOR3A, GEMIN5, DCUN1D5, HADHA, UBE2V1, TIPRL, SPATS2L, STK11IP, HM13, CDYL, RHOA, MCCC2, PSMA4, IPO5, MTMR6, RSL1D1, RRP1B, PCBP2, SRP68, CDC50A, WNK1, NIPSNAP1, YTHDF3, APEX1, MOGS, HSPH1, TSPAN6, ARL2, HNRNPH3, DERA, CTU2, ECE1, CPT1A, GRSF1, SDC4, FHL2, PTPN23, MICA, NUP155, ADAR, SORD, CHID1, RAB2A, TMCO1, DYNC1LI1, PNO1, TBK1, TOR1A, TCP1, CFTR, PIK3C3, PDIA6, SOD1, NELFE, CSNK2A1, PSMD11, TPM2, DNAJB11, SYF2, ACBD5, P4HTM, LAMP1, NAPRT, DNAJC13, SEC11A, SNX6, G6PD, NUCB2, HSPA1B, RPS11, MTHFD1, NDUFAF4, TRAF2, KDM3B, TAGLN3, TCOF1, ERGIC3, ERLEC1, CD63, UBAP2L, WDFY3, DCTPP1, RAB1B, ZFR, LUZP1, UBLCP1, COL18A1, SLC25A6, LAMA5, HSPBP1, MEST, LMF2, CSTF1, FUS, DMAP1, GALNT2, RAC1, GART, NOP56, EPB41L2, RNPEP, ITGA5, CTPS1, HNRNPAB, DYNLL2, DDX59, FARSB, UXT, MACF1, MRPS17, ZC3HAV1, SRSF7, SMC4, SDF4, TMEM259, ARPC5, APOBEC3C, RPL13A, CLU, PRKAR1A, DNM1L, TUBAL3, MAGEA1, PSMC1, EEF1G, AP2M1, WDR91, HAUS7, DST, SLC25A22, EPS8L2, BST2, RRM2, SPTAN1, RAB1A, PLPP2, MRPL3, TUBA8, PIR, CCT6A, IPO7, TAMM41, DNASE2, SLC2A1, SYNGR2, AKAP12, SRP54, ACLY, CAND1, KCTD15, EPHB4, C19orf53, RHOB, LARS2, DHX16, WARS1, CAPRIN1, RPS24, PTPA, ARHGEF17, SYNCRIP, NSUN4, FBXO3, GANAB, TRMT11, DNAJB12, TMED4, GARS1, NPC1, CALR, SART1, RARS1, CERS2, ANLN, SLTM, S100A6, GXYLT1, HPRT1, GIPC1, HSD17B8, RAB6A, BUB3, HSPE1, ATG14, NFIC, NDFIP1, L1CAM, CCT2, HSPD1, TUBA3E, GOLM1, DNAJA4, SLC39A14, DNAJB4, TUBA3C, NUDT21, NUP188, FXR2, AQR, SQSTM1, CETN1, VAPB, CHEK2, KDM2A, PRRC2B, CFAP20, SEC61A1, IGF2BP3, RAB14, MIF, ITGB1, RPS14, ZFYVE16, CDC42, UBQLN1, FAM3C, SPCS3, HDAC6, UBXN1, FKBP9, CCNB1, TTK, VKORC1, MRPS11, PIGO, TMED2, PLOD2, STRBP, ANKHD1, PDXDC1, URB2, METAP2, MFSD12, TRRAP, P4HA1, MAPKAPK3, ATG4D, MAP1S, GLO1, BRI3BP, CCT5, PPID, HECTD1, BAZ1A, PSMD12, PLD3, GTPBP6, TUBA1A, TUBB2B, H2BC21, GCDH, ERMP1, GLS, SAR1B, DCAF7, RDH13, LMAN1, CALM2, IKBIP, TXN, PKP3, LYPLA1, OAT, CANX, SNRPA, RPLP0, SPTLC1, CDK6, CHERP, GLG1, TUBB3, GBA1, IFITM1, CPA4, HSPA6, PGD, HMGN2, PSMB4, LYN, QSOX2, LAMC3, FLOT2, NDUFS1, RB1CC1, MRPS34, ARMC6, NCKAP1, THOP1, CDC27, PSMD9, G3BP1, EGFR, NUMB, OPTN, KPNA4, TUBB6, ZC3H15
Column: 12957_2025_3816_MOESM2_ESM.xlsx-Table_S1-Table_S1_Aggrephagy-related_gene_from_GeneCards

Genes (138): CAT, CCNB1, UBE2S, HMGB2, DCXR, COA6, CNTNAP1, ALPI, GABARAPL1, PHGDH, HMGA1, GPAA1, PKM, S100A6, CAD, SORD, ACAT1, GLS, TCOF1, CD109, KIF23, SDC4, DLGAP5, NCOR1, LDLR, ANXA2, TUBB4A, HGH1, LOXL2, SLC38A2, TUBB3, TRIP13, SPART, P4HA2, MCM2, BLVRA, ADAM15, SF3B4, TUBB8, TUBB1, MANF, PLPP2, CKB, H1-4, FKBP10, RRM2, SMC4, NPEPL1, TTK, HSPB1, IGF2BP3, DNMT1, ECEL1, TRAF2, TPM2, PCLAF, PLCB4, ITGA3, PRSS21, ROBO1, TTC13, CCT3, CFTR, S100A10, ATP5MF-PTCD1, SQSTM1, CEP72, KIF11, FHL2, NELFE, P3H4, ARL2, CDK1, AGR2, MTHFD1, GCDH, ASS1, LAMC1, TUBA3D, DDX39A, GPX8, HELLS, CCN1, H1-5, MISP, MYO1B, SERPINH1, KPNA2, DYNC1I1, CACYBP, INCENP, CTNNA2, RACGAP1, GOLM1, GATM, G6PD, MAP2K1, RHOB, MAGEA1, POLA2, SCAMP3, SPECC1, AURKB, ERLIN1, ACLY, TUBG1, C1orf35, S100A2, H2BC15, EPPK1, HSPB8, NADK2, MELK, ANLN, DCAF13, SCARA3, DIAPH3, SLC39A14, TUBA3E, CDKN2A, NAA40, ST6GALNAC4, H1-2, VKORC1, TPX2, PFKP, GOT2, MTHFD1L, LPL, PLOD3, PEG10, PCNA, MKI67, SEC24B, GPR180, TRIM65, GLA, CPA4
Column: 12957_2025_3816_MOESM4_ESM.xlsx-Table_S3-Unnamed_1

Genes (66): TPX2, GOT2, TRIM65, CD109, CACYBP, G6PD, CDKN2A, KPNA2, ST6GALNAC4, ANXA2, AGR2, CAD, GABARAPL1, PCNA, MTHFD1L, PFKP, SERPINH1, MKI67, S100A10, DLGAP5, HMGB2, NAA40, SORD, TUBG1, ARL2, DDX39A, HELLS, RRM2, CDK1, SQSTM1, MELK, INCENP, SCAMP3, CCT3, DCAF13, CEP72, MCM2, SMC4, TCOF1, PKM, IGF2BP3, PCLAF, AURKB, GLA, GLS, PLPP2, HMGA1, TTK, ANLN, UBE2S, KIF23, GCDH, RACGAP1, CNTNAP1, CCNB1, ADAM15, TRIP13, SF3B4, ACAT1, DNMT1, ACLY, TRAF2, S100A2, POLA2, DIAPH3, KIF11
Column: 12957_2025_3816_MOESM5_ESM.xlsx-Table_S4-Table_S4_Univariate_Cox_regression_analysis_of_the_survival-related_AGGRGs_with_the_criteria_of_p-value_0_05

Paper: PMC12044776
